Source: Rummagene, which extracts columns of genes from supplementary tables. Genes are given as human symbols even where the study used another organism, and not in the table's order.

Genes (13): BCKDHA ETFDH PAH ASS1 FAH OTC CPT2 SLC37A4 IVD HGD SLC22A5 PCCB LPIN1
Column: fimmu-13-1082192.nxml--Unnamed_6
Caption: Demographic data and characteristics of the patient and control groups are given in **Table 1**  Demographic data and characteristics of patients and controlsGene affectedHGDASS1SLC22A5LPIN1IVDPCCBOTCPAHCPT2FAHBCKDHASLC37A4ETFDH

Paper: PMC9849954
